Paper: PMC1129028
Source: Rummagene, which extracts columns of genes from supplementary tables. Genes are given as human symbols even where the study used another organism, and not in the table's order.

Column: gki581.nxml--Gene_name
Caption: We found 13 cDNA inserts of a size ranging from 300 to 900 bp (**Table 1**)  Genes identified by the TKO selection approachACTG1ACTN4ATP5JLGAS1MCAMRNPC7RPL8RPL32SSR4THEM2UBBSNRPEUnknown
Genes (11): ACTG1, SSR4, UBB, RPL32, RBM25, RPL8, SNRPE, MCAM, ACOT13, ACTN4, ATP5PF
